Source: Rummagene, which extracts columns of genes from supplementary tables. Genes are given as human symbols even where the study used another organism, and not in the table's order.

Genes (1363): A2M AAK1 AAMP ABCA1 ABHD12 ABI1 ABL2 ABR ACAA1 ACAA2 ACADVL ACSL1 ACSL4 ACTB ACTG1 ACTR2 ACTR3 ADAM17 ADAM9 ADAP2 ADAR ADI1 ADIPOR1 ADISSP ADPGK ADRM1 AFF4 AHSA1 AIDA AIG1 AK2 AKAP13 AKIRIN1 AKIRIN2 AKR1A1 AKR1B1 ALDH2 ALDOA ALKBH7 ALOX5AP AMD1 AMPD2 AMZ2 ANAPC16 ANKRD10 ANKRD11 ANKRD44 ANP32B ANXA1 ANXA11 ANXA2 ANXA5 ANXA7 AOAH AP1B1 AP1S2 AP2A2 AP2S1 APEX1 APH1A APLP2 APOC1 APOE APPL1 APRT ARAP1 ARF1 ARF4 ARF5 ARF6 ARHGAP18 ARHGAP24 ARHGAP26 ARHGAP4 ARHGAP45 ARHGDIB ARHGEF6 ARID1A ARID5A ARID5B ARL2 ARL4A ARL5A ARL6IP1 ARL6IP5 ARL8B ARLN ARPC1B ARPC2 ARPC3 ARPC4 ARPC5 ARRB2 ARRDC3 ASAH1 ASH1L ATF3 ATF4 ATF6 ATG3 ATM ATP13A3 ATP1A1 ATP1B3 ATP2B1 ATP2C1 ATP5F1B ATP5MC2 ATP6AP1 ATP6AP2 ATP6V0A1 ATP6V0B ATP6V0D1 ATP6V0E1 ATP6V1B2 ATP6V1C1 ATP6V1E1 ATP6V1F AUP1 AXL AZIN1 B2M B3GNT5 B4GALT1 BASP1 BAX BAZ1A BAZ2B BCAP31 BCAS2 BCL6 BCL7B BCLAF1 BDP1 BEST1 BEX4 BHLHE40 BHLHE41 BID BIN1 BIRC2 BIRC6 BLOC1S2 BMP2K BNIP2 BRD2 BRK1 BST2 BTF3 BTG1 BTG2 BTG3 BZW1 C12orf75 C1QA C1QB C1QC C1orf162 C1orf54 C3 C5AR1 C6orf62 C9orf78 CALM2 CALR CANX CAP1 CAPG CAPZA1 CAPZA2 CAPZB CAST CCAR1 CCDC12 CCDC47 CCL3 CCL4 CCND3 CCNH CCNI CCNL1 CCT4 CD14 CD163 CD164 CD276 CD302 CD37 CD4 CD53 CD58 CD63 CD68 CD74 CD81 CD83 CD86 CDC37 CDC42 CDC42SE1 CDK5RAP3 CDKN1A CDV3 CEBPA CEBPB CEBPD CELF2 CEP170 CEP350 CFD CFL1 CFLAR CHCHD7 CHD1 CHD2 CHD4 CHD9 CHKA CHMP1B CHMP3 CHMP4A CHST11 CHSY1 CHURC1 CIAO2A CIB1 CITED2 CKLF CLEC2B CLEC7A CLIC1 CLK1 CLN8 CLTA CLTC CMPK1 CMTM3 CMTM6 CMTM7 CNBP CNDP2 CNOT7 CNPY3 COMT COPA COPB1 COPE COPZ1 CORO1A CORO1B COTL1 COX7A2L CPEB4 CPM CPVL CREB3L2 CREBL2 CREG1 CREM CRTAP CS CSDE1 CSF1R CSF3R CSGALNACT1 CSK CSNK1A1 CSNK1D CSNK2B CSRNP1 CST3 CSTB CTDSP1 CTNNA1 CTSA CTSB CTSC CTSD CTSH CTSS CTSZ CTTNBP2NL CXCL16 CXCR4 CYBA CYBC1 CYFIP1 CYRIA CYRIB CYTH1 DAB2 DAD1 DAGLB DAP3 DARS1 DAZAP2 DBNL DCTN4 DDAH2 DDIT3 DDIT4 DDOST DDX21 DDX24 DDX27 DDX39A DDX3X DDX5 DEGS1 DENND3 DHRS7 DNAJA1 DNAJB1 DNAJB6 DNAJC15 DNAJC3 DNAJC7 DNASE2 DNM2 DNTTIP2 DOCK10 DOCK4 DOCK8 DPP7 DRAM2 DSE DUSP1 DUSP2 DUSP23 DUSP6 ECHS1 EEF1A1 EEF1B2 EEF1D EEF2 EFHD2 EGR1 EGR2 EGR3 EIF1 EIF1B EIF2A EIF2AK2 EIF2S3 EIF3A EIF3D EIF3E EIF3F EIF3G EIF3H EIF3J EIF3K EIF3L EIF3M EIF4A2 EIF4A3 EIF4B EIF4E EIF4EBP1 EIF4G2 EIF5 EIF5A EIF6 ELF1 ELL2 ELMO1 ELOVL5 EML4 EMP3 ENG ENO1 ENSA ENTPD1 EPB41L2 EPB41L3 EPC1 EPS8 ERCC1 ERGIC1 ERGIC3 ERICH1 ERP29 ERP44 ESD ETF1 ETFA ETNK1 ETS2 ETV5 ETV6 EVI2A EVI2B EVL EWSR1 EZR FABP5 FAM120A FAM174C FAM50A FAM53C FAU FBL FBXL5 FBXO7 FCER1G FCGBP FCGR2A FCGRT FDX1 FERMT3 FEZ2 FGD4 FGL2 FKBP1A FKBP5 FLOT1 FMNL1 FMNL2 FMNL3 FNBP4 FNDC3A FNIP1 FNIP2 FNTA FOS FOSB FOSL2 FOXN3 FOXO3 FPR1 FRG1 FRMD4A FTH1 FTL FXYD5 FYB1 FYRD1 FYTTD1 G3BP2 GAA GABARAP GABARAPL1 GABARAPL2 GADD45B GAL3ST4 GALNT1 GALNT2 GANAB GAS6 GATM GBP2 GCA GCC2 GDI2 GGA1 GGNBP2 GHITM GK GLA GLDN GLIPR1 GLRX GLS GLUD1 GLUL GM2A GMFG GNA13 GNAI2 GNAI3 GNAQ GNAS GNB4 GNG5 GNG7 GNPTG GNS GOLGA4 GOLGB1 GPAA1 GPBP1 GPCPD1 GPNMB GPR137B GPSM3 GPX1 GPX3 GPX4 GRB2 GRINA GRN GSN GSTK1 GSTM3 GSTM4 GSTO1 GTF2B GTF3A GUK1 GUSB H3-3A H3-3B HADHA HADHB HAMP HAVCR2 HAX1 HBEGF HCLS1 HCST HDLBP HELZ HERPUD1 HEXA HEXB HIF1A HIGD2A HLA-A HLA-B HLA-C HLA-DMA HLA-DMB HLA-DPA1 HLA-DPB1 HLA-DQB1 HLA-DRA HLA-DRB1 HLA-E HLA-F HM13 HMGA1 HMOX1 HNMT HNRNPC HNRNPF HNRNPH1 HNRNPK HNRNPM HSD17B11 HSP90AA1 HSP90AB1 HSP90B1 HSPA1A HSPA5 HSPA8 HSPA9 HSPB1 HSPD1 HSPH1 HTRA1 HUWE1 ID2 IDH1 IDH2 IDH3B IDI1 IDS IER2 IER3 IER5 IFI16 IFI27 IFI44 IFI44L IFITM2 IFITM3 IFNAR1 IFNGR1 IFNGR2 IFRD1 IGBP1 IGSF21 IGSF6 IK IL10RB IL13RA1 IL17RA IL1RAP IL6ST ILF3 ILK IMMT IMP4 IMPDH2 INPP5D IQGAP1 IRF2BP2 IRF7 IRS2 ISCU ISG15 ISG20L2 IST1 ITGAV ITGB1 ITM2B ITPR2 ITSN2 IVNS1ABP JAK1 JDP2 JMJD1C JMJD6 JOSD1 JUN JUNB KARS1 KCTD12 KDELR2 KDM6B KIF5B KLF10 KLF2 KLF3 KLF4 KLF6 KLHL5 KRTCAP2 LAMP2 LAMTOR1 LAMTOR2 LAP3 LAPTM4A LAPTM5 LASP1 LAT2 LCP1 LCP2 LDHA LENG8 LEPROT LGALS3BP LGALS9 LGMN LHFPL2 LIMD2 LIMS1 LIPA LITAF LMAN1 LMAN2 LMBRD1 LMNA LPAR6 LPCAT2 LPIN2 LPL LPP LRP1 LRP10 LRRFIP1 LST1 LTAP1 LY6E LY96 LYN LYPLA1 M6PR MACROH2A1 MAF MAF1 MAFB MAFF MAGT1 MANBA MAP1LC3B MAP2K1 MAP2K3 MAP3K2 MAP3K8 MAPK1IP1L MAPRE1 MAT2A MAX MBNL1 MCL1 ME2 MEA1 MED13L MED29 MEF2A MEF2C MERTK MESD METRNL MFSD1 MFSD12 MGAT1 MGAT4A MGST2 MICAL1 MIER1 MIS18BP1 MKNK1 MLX MMADHC MMD MOB1A MORF4L1 MPDU1 MPP1 MPZL1 MRPL14 MRPL23 MRPL3 MRPL55 MS4A6A MS4A7 MSN MSR1 MT1E MT1G MT1X MT2A MTCH1 MTDH MTHFD2 MTIF3 MTSS1 MX1 MYADM MYCBP2 MYH9 MYL12A MYL12B MYL6 MYO1F MYO9B N4BP2L2 NAA10 NAA20 NACA NAGA NAGK NAMPT NANS NAP1L1 NAPA NARS1 NBEAL1 NCKAP1L NCOA4 NCOA7 NCOR1 NCOR2 NDUFB8 NEDD9 NEMF NEU1 NFE2L2 NFKB1 NFKBIA NFKBID NFKBIZ NINJ1 NIPBL NOL7 NOP10 NOP53 NOSIP NPC2 NPL NPM1 NR1H2 NR3C1 NR4A1 NR4A2 NSA2 NT5C NUCB1 NUCLEOLIN NUDT16 NUFIP2 NUMB NUP214 NXF1 OAS1 OAZ1 OAZ2 ODC1 OFD1 OGFRL1 OLFML3 ORMDL1 ORMDL2 OS9 OSTC OSTF1 OTULINL OXA1L P2RX4 P4HB PABPC1 PABPC4 PADI2 PAG1 PAIP2 PAK1 PAPOLA PARP14 PAXX PCBP1 PCF11 PCM1 PCNP PDCD4 PDCD6IP PDE4B PDIA3 PDK4 PDPN PDXK PELI1 PEPD PER1 PFDN1 PFDN5 PFKFB3 PFKL PFN1 PGK1 PGLS PHB2 PHC2 PHF20 PHIP PIAS1 PICALM PIGT PIH1D1 PIK3IP1 PIK3R1 PILRA PIM3 PIP4K2A PJA2 PLAAT3 PLAUR PLD3 PLEC PLEKHA2 PLEKHB2 PLEKHO1 PLEKHO2 PLIN2 PLK3 PLSCR1 PLTP PLXDC2 PNP PNRC1 PNRC2 POLR1D POLR2A POMP POU2F2 PPA1 PPARD PPIF PPIG PPP1CA PPP1R10 PPP1R15A PPP1R15B PPP1R18 PPP1R2 PPP2CA PPP4C PPT1 PRCP PRDM1 PRDX1 PRDX3 PRDX6 PRELID1 PREX1 PRKAR1A PRMT2 PRNP PRPF38B PRPF8 PRR13 PRRC2C PSAP PSMA1 PSMA3 PSMA4 PSMB1 PSMB10 PSMB8 PSMB9 PSMC2 PSMC4 PSMC5 PSMC6 PSMD1 PSMD13 PSME1 PSME2 PSMG2 PTAFR PTBP1 PTEN PTGES3 PTMA PTP4A1 PTPN1 PTPN18 PTPN2 PTPN6 PTPRC PTPRE PTPRJ PTTG1IP PYCARD RAB10 RAB1A RAB1B RAB20 RAB31 RAB5A RAB5C RAB7A RAB8A RABGAP1L RABGGTB RAC1 RACK1 RANBP2 RAP1A RAP1B RAP2B RAPGEF1 RASGEF1B RASSF2 RASSF4 RB1 RBM25 RBM3 RBM39 RBM5 RBM6 RBMX RCAN1 RCC2 RCSD1 REEP5 REL REX1BD RGS1 RGS10 RGS16 RGS19 RGS2 RHBDF2 RHOA RHOB RHOG RHOQ RILPL2 RIN2 RIN3 RNASEK RNASET2 RNF10 RNF114 RNF13 RNF130 RNF145 RNF149 RNF166 RNF213 RNF7 RNH1 ROCK1 RPA2 RPL10 RPL10A RPL11 RPL12 RPL13 RPL13A RPL14 RPL15 RPL17 RPL18 RPL18A RPL19 RPL21 RPL23 RPL23A RPL26 RPL28 RPL29 RPL3 RPL30 RPL31 RPL34 RPL35 RPL35A RPL36A RPL36AL RPL37 RPL38 RPL39 RPL4 RPL41 RPL5 RPL6 RPL7 RPL7A RPL8 RPL9 RPLP1 RPLP2 RPN1 RPN2 RPS10 RPS11 RPS12 RPS13 RPS14 RPS15A RPS18 RPS19 RPS20 RPS23 RPS24 RPS25 RPS26 RPS27 RPS27A RPS28 RPS29 RPS3 RPS3A RPS4X RPS5 RPS6 RPS7 RPS8 RPS9 RPSA RRAGA RRP7A RTRAF RUNX1 S100A11 S100A4 SAMD9L SAMHD1 SAT1 SAT2 SCAF11 SCAMP2 SCIN SCP2 SCPEP1 SDCBP SDCCAG8 SDF2L1 SDF4 SDHB SDHD SEC11A SEC14L1 SEC31A SELENOH SELENOK SELENOT SELPLG SERINC1 SERINC3 SERP1 SERPINB1 SERPINB6 SERPINB9 SERPINF1 SERPING1 SERTAD1 SETX SF3B1 SFT2D1 SGK1 SH2B3 SH3BGRL SH3BGRL3 SH3BP2 SH3KBP1 SHISA5 SIGLEC10 SIPA1 SIRPA SIVA1 SKIL SLA SLC11A1 SLC11A2 SLC16A3 SLC1A3 SLC1A5 SLC25A3 SLC25A37 SLC25A39 SLC25A5 SLC29A1 SLC2A3 SLC2A5 SLC31A2 SLC38A2 SLC39A1 SLC3A2 SLC43A2 SLC4A7 SLC7A5 SLC8A1 SLCO2B1 SLTM SMAP2 SMIM29 SMS SMU1 SNAP23 SNRPB SNW1 SNX17 SNX2 SNX3 SNX5 SNX6 SNX9 SOAT1 SOCS3 SOCS6 SOD2 SON SORL1 SORT1 SP100 SP110 SPCS3 SPEN SPG21 SPINT2 SPP1 SPPL2A SPRED1 SPRY2 SPTLC2 SQOR SQSTM1 SRA1 SRGAP1 SRGAP2 SRGN SRP19 SRRM1 SRRM2 SRSF10 SRSF2 SRSF3 SRSF5 SRSF6 SRSF7 SSH2 SSR1 SSR2 SSR3 SSR4 SSU72 ST6GAL1 STAT1 STAT3 STAU1 STK17B STK38L STK4 STOM STX12 STX4 STX7 SUMO2 SUMO3 SUPT4H1 SUPT5H SURF1 SURF4 SWAP70 SYAP1 SYNGR2 SYPL1 TAB2 TACC1 TAF1D TAGLN2 TALDO1 TANK TAPBP TBXAS1 TCEAL8 TCF25 TCP1 TECR TFRC TGFB1 TGFBI TGFBR1 TGFBR2 TGIF1 TGOLN2 THOC7 TKT TLN1 TM6SF1 TM9SF2 TM9SF3 TMBIM1 TMBIM6 TMC6 TMED10 TMED2 TMED5 TMED9 TMEM109 TMEM123 TMEM14C TMEM165 TMEM176A TMEM176B TMEM179B TMEM219 TMEM50A TMEM59 TMEM70 TMEM9B TMSB10 TMSB4X TMT1A TMX1 TNFAIP3 TNFRSF1A TNFRSF1B TNFSF13B TNPO1 TOP1 TPI1 TPM3 TPM4 TPP1 TPT1 TRA2B TRABD TRAM1 TRAPPC3 TREM2 TRIB1 TRIM22 TRIP12 TSC22D2 TSC22D3 TSG101 TSPAN14 TSPO TSPYL1 TTYH3 TUBA1B TUBA1C TUBB4B TUBGCP2 TUFM TUT7 TWF2 TXNDC12 TXNIP TYMP TYROBP UBA1 UBA52 UBAC2 UBB UBC UBE2A UBE2B UBE2D3 UBE2E2 UBE2F UBE2J1 UBE2L6 UBL3 UBXN1 UBXN2B UCP2 UFC1 UFM1 UGP2 UNC93B1 UQCRC2 USF2 USP15 USP36 USP4 USP53 USP8 USP9X UXT VAMP3 VAMP5 VAMP8 VAPA VASH1 VASP VCP VDAC1 VDAC2 VKORC1 VMO1 VMP1 VPS13C VPS26A VPS28 VPS29 VPS35 VSIG4 VSIR VTI1B WAC WAS WASF2 WASHC4 WBP2 WDR1 WDR91 WIPF1 WNK1 WSB1 WTAP XAF1 XBP1 XRCC6 XRN2 YME1L1 YPEL5 YTHDF3 YWHAH YWHAZ ZC3H11A ZC3H15 ZC3HAV1 ZEB2 ZFAND5 ZFAND6 ZFHX3 ZFP36 ZFP36L1 ZFP36L2 ZFR ZMIZ1 ZNF207 ZNF267 ZNF331 ZNF655 ZNFX1 ZYX
Column: Table_1.xlsx-Table_S4-Unnamed_9
Caption: Atlas (CGGA, http://www.cgga.org.cn/) websites. A summary description of included scRNA-seq datasets is provided in **Supplementary Table S2**  Click here for additional data file

Genes (152): ACSL1 ACTR2 ALOX5AP ANXA1 ANXA2 AP1B1 APLP2 APOC1 APOE ARHGDIB ARL4C ARPC1B ARRB2 ATP1B3 ATP6V1B2 BASP1 BAX BRI3 BST2 BTG1 C1QA C1QB C1QC C1orf162 C3 C5AR1 CAP1 CAPG CAPZB CD14 CD163 CD44 CD68 CD81 CD86 CEBPB CEBPD CHMP4B CLIC1 CORO1A COTL1 CREG1 CREM CSTB CTSB CTSC CTSD CTSH CTSS CTSZ CXCL16 CYBA CYRIB ELL2 EMP3 ETS2 FCER1G FCGBP FCGR2A FCGRT FOSB FTH1 FTL FXYD5 FYB1 GADD45B GLUL GMFG GNA13 GNAI2 GPNMB GPX1 GRB2 GRINA GRN GSTO1 HCLS1 HCST HLA-B HLA-C HLA-DMA HLA-DMB HLA-DPB1 HLA-DQB1 HLA-DRB1 HMOX1 IFITM2 KCTD12 LAMP1 LAPTM5 LDHA LGALS1 LGALS3 LIMS1 LITAF LRRFIP1 LST1 MAFB MCL1 METRNL MFSD1 MGAT1 MPP1 MS4A6A MS4A7 MSN MSR1 MT1G MYL12A NAMPT NPC2 NR4A1 PABPC4 PFN1 PLIN2 PLTP PSAP PTPRC RGS10 RGS2 RNASET2 RNF149 S100A10 S100A11 S100A4 SERF2 SH3BGRL3 SLC11A1 SLC16A3 SLC2A3 SLC2A5 SMAP2 SOD2 SPP1 SRGN SYNGR2 TAGLN2 TGFBI TLN1 TMSB10 TMSB4X TNFRSF1B TPM3 TPP1 TREM2 TSPO TUBA1C TYMP TYROBP VAMP8 YWHAH ZFP36L1
Column: Table_1.xlsx-Table_S4-Unnamed_12
Caption: Atlas (CGGA, http://www.cgga.org.cn/) websites. A summary description of included scRNA-seq datasets is provided in **Supplementary Table S2**  Click here for additional data file

Genes (316): ABCA2 ACTG1 AIF1L ALDOA AMD1 ANKS1B ANLN ANXA2 ANXA5 APBB1 APLP1 APOD APP APRT ARHGAP21 ARL2 ARL6IP5 ARL8A ATF4 ATP1B1 ATP5MK ATP6V1E1 AUP1 B2M B3GAT1 BACE1 BCAS1 BEST1 BIN1 BLOC1S1 BNIP3L C1orf122 C1orf198 CA2 CALM1 CALM2 CALR CAMK2N1 CBR1 CCT4 CD47 CD9 CDC42 CDK18 CDKN1C CFL2 CIAO2B CLASP2 CLDND1 CLTA CNBP CNP CNPY2 COMT COPE COPS9 COX5B CRYAB CSRP1 CTNNA1 CUTA DAAM2 DAZAP2 DCTN3 DDR1 DDX24 DEK DHPS DNAJB2 DNER DPY30 DPYSL2 DST DYNC1I2 DYNLL1 DYNLRB1 EFHD1 EIF1 EIF1B EIF3G EIF3K EIF4A2 EIF4H EIF5 ELAVL3 ELOVL1 ENO2 ERGIC3 ERMN ERP29 ETFB EVI2A FAIM2 FAM107B FDFT1 FEZ1 FGFR2 FIS1 FKBP2 FLOT1 FMNL2 FOS FSCN1 FTH1 GAPDH GCSH GLTP GLUL GNAI2 GNAO1 GNG7 GOLGA7 GPM6B GPRC5B GPX4 GSN GSTP1 GUK1 HINT1 HLA-A HLA-B HSP90AA1 HSPA2 IFI27L2 IFI6 IRF2BP2 ITM2B JAM3 JTB KCNMB4 LAMP1 LAMP2 LAMTOR1 LANCL1 LARP6 LGALS3BP LHPP LMNA MAP1LC3B MAP4K4 MAPK8IP1 MARCKSL1 MAT2A MBNL2 MBP MCRIP1 MIEN1 MRPL20 MRPL51 MRPL55 MRPS34 MTCH2 MTUS1 MYL6 NCAM1 NDRG1 NDUFA1 NDUFA11 NDUFA2 NDUFAB1 NDUFB9 NDUFS3 NDUFS8 NDUFV3 NENF NICOL1 PA2G4 PACS2 PCBP1 PCDH9 PDCD6 PEBP1 PFDN2 PGRMC1 PHB1 PHGDH PIN1 PIP4K2A PLAAT3 PLD3 PLEKHB1 PLLP PLP1 PMP22 PNKD PPA1 PPIB PPP1R14A PRDX1 PRDX4 PREX1 PRKCSH PRNP PSAP PSENEN PSMB1 PSMB4 PSMB6 PSMB7 PSMC1 PSMC3 PSMC5 PSMD14 PSMD2 PSMD4 PSMD7 PSMD8 PSME1 PTGDS PTMA PTOV1 PTP4A2 PXK QDPR QKI RAB10 RAB11B RAB40B RAD21 RALY RAP1A RASSF2 RBIS RDX REEP3 REEP5 RER1 RHOA RHOU RNF13 RNF130 RNF181 RNH1 RPN1 RSRC2 RTL8C RTN3 RTN4 RWDD1 S100A1 S100A10 S100B SAT2 SCD SDHB SEC11C SECISBP2L SELENOP SELENOW SEMA3B SERINC1 SGK1 SH3BGRL3 SH3GLB1 SIRT2 SLAIN1 SLC12A2 SLC22A17 SLC25A4 SLC25A5 SLC31A2 SLC38A2 SLC44A1 SLC48A1 SLIRP SNX3 SOD1 SORT1 SPCS1 SPOCK1 SQSTM1 SRSF11 SSU72 STARD7 STMN1 STMN4 SUN2 SVIP SYNGR2 SYT11 TALDO1 TBCB TCEAL3 TCF25 TECR TF TIMP1 TMEM144 TMEM165 TMEM59 TOMM22 TRIM2 TRIR TSC22D4 TTLL7 TTYH2 TUBA1A TUBB4A TUBB4B TUFM UBA1 UBB UBC UBE2E3 UBXN1 UBXN4 UCHL1 UXT VAMP2 VDAC2 VWA1 WNK1 YWHAQ ZEB2 ZFAND5 ZNHIT1
Column: Table_1.xlsx-Table_S4-Unnamed_15
Caption: Atlas (CGGA, http://www.cgga.org.cn/) websites. A summary description of included scRNA-seq datasets is provided in **Supplementary Table S2**  Click here for additional data file

Genes (383): AAK1 ACTB ACTG1 ACTN4 ACTR3 AKAP13 ALDOA ALOX5AP ANAPC16 ANKRD12 ANXA1 ANXA5 APRT ARF6 ARHGDIB ARID5B ARL4C ARL6IP5 ARPC1B ARPC2 ARPC3 ATF4 ATOX1 ATP1B3 ATP5F1B ATP5F1C ATP5F1E ATP5PB ATP5PD ATP6AP1 AURKAIP1 B2M BCAP31 BTG1 BUB3 BUD23 C9orf78 CALM2 CALR CAMTA1 CAPZA1 CARD16 CAST CCL4 CCND3 CCT4 CCT7 CD164 CD37 CD44 CD47 CD53 CD9 CDC42SE2 CELF2 CFLAR CHMP2A CIAO2B CIB1 CKS2 CLEC2B CLEC2D CLIC1 CLTA CNOT6L COMMD6 COPS9 CORO1A COTL1 COX17 COX4I1 COX5A COX7B CREM CTSC CUTA CXCR4 CYBA DCTN3 DDAH2 DDIT4 DDT DDX24 DDX46 DDX5 DUSP2 EDF1 EEF1A1 EEF1B2 EEF1D EIF1 EIF4A3 EIF4H EIF6 ELF1 EMP3 ERGIC3 ERH ETFB ETS1 EVI2B EVL EZR FABP5 FAM177A1 FAU FKBP5 FNBP1 FXYD5 FYB1 FYN G3BP2 GLO1 GMFG GNAS GPBP1 GPSM3 GRHPR GSTK1 GSTP1 GTF2A2 GTF3A H2AZ2 HCLS1 HCST HERPUD1 HLA-A HLA-B HLA-C HLA-E HLA-F HMGB2 HNRNPA1 HNRNPA2B1 HNRNPF HNRNPH1 HNRNPR HSD17B10 HSP90AB1 HSP90B1 HSPA1A HSPA1B HSPA9 HSPD1 HSPE1 ICAM3 ID2 IFI16 IFITM2 IFRD1 ISG20 ITGB1 ITM2C JUN JUNB KLF6 KRTCAP2 LAMTOR2 LAPTM4A LAPTM5 LCP1 LEPROTL1 LGALS3 LITAF LRRFIP1 LSM2 LY6E MACROH2A1 MAP4 MAT2A MCL1 MCRIP1 MEA1 MRPL33 MSN MT1X MT2A MYH9 MYL12A MYL12B N4BP2L2 NCBP2 NDUFA13 NDUFA3 NDUFAF3 NDUFAF8 NDUFB4 NDUFB9 NDUFS8 NDUFV1 NOP53 NUTF2 OAZ1 OST4 PABPC1 PAFAH1B1 PARK7 PAXX PDCD4 PDIA6 PFDN5 PFN1 PIK3R1 PLAAT4 PLP2 PNRC1 POLR1D PPIA PPIB PPM1G PPP1R2 PPP2CA PPP2R5C PRPF38B PRR13 PRRC2C PSMA1 PSMA3 PSMA4 PSMA7 PSMB3 PSMB4 PSMB6 PSMB8 PSMB9 PSMD8 PSME1 PTMA PTPRC RACK1 RAP1A RAP1B RBM3 RBX1 RGS1 RGS10 RNF213 RPL10 RPL10A RPL11 RPL12 RPL13 RPL13A RPL14 RPL15 RPL17 RPL18 RPL18A RPL19 RPL21 RPL22 RPL23 RPL23A RPL24 RPL26 RPL27 RPL27A RPL28 RPL29 RPL3 RPL30 RPL31 RPL32 RPL34 RPL35 RPL35A RPL36 RPL36A RPL36AL RPL37 RPL37A RPL38 RPL39 RPL4 RPL41 RPL5 RPL6 RPL7 RPL7A RPL8 RPL9 RPLP1 RPLP2 RPN1 RPN2 RPS10 RPS11 RPS12 RPS13 RPS14 RPS15 RPS15A RPS16 RPS18 RPS19 RPS2 RPS20 RPS21 RPS23 RPS24 RPS25 RPS26 RPS27 RPS27A RPS28 RPS29 RPS3 RPS3A RPS4X RPS5 RPS6 RPS7 RPS8 RPS9 RPSA S100A10 S100A11 S100A4 S100A6 SCAND1 SEC11C SERF2 SERP1 SF1 SH3BGRL3 SLA SLC25A5 SLC2A3 SLC38A2 SLC3A2 SMAP2 SMCHD1 SNRPC SNRPD2 SP100 SPOCK2 SPTBN1 SRGN SRSF5 SRSF7 SSR3 STARD7 STK17A STK17B STK4 STRAP SUMF2 SUMO2 SYNE2 TAGLN2 TAPBP TCEAL3 TMBIM6 TMEM147 TMEM160 TMSB10 TMSB4X TNFAIP3 TOP1 TPM3 TPT1 TSC22D3 TUBB4B TXN TXNIP UBA1 UBA52 UBC UGP2 UQCRFS1 USP11 VAMP2 VAMP5 VAMP8 VDAC1 WIPF1 YPEL5 YWHAZ ZC3HAV1 ZFP36 ZFP36L2 ZNHIT1 ZYX
Column: Table_1.xlsx-Table_S4-Unnamed_18
Caption: Atlas (CGGA, http://www.cgga.org.cn/) websites. A summary description of included scRNA-seq datasets is provided in **Supplementary Table S2**  Click here for additional data file

Genes (40): ATP5F1D AURKAIP1 C18orf32 EEF1D MDH2 MRPL13 MRPL16 MRPL18 MRPL19 MRPL2 MRPL23 MRPL24 MRPL28 MRPL3 MRPL36 MRPL40 MRPL41 MRPL44 MRPL45 MRPL50 MRPL58 MRPS10 MRPS11 MRPS12 MRPS14 MRPS18A MRPS28 MRPS35 MRPS7 MRTO4 MTRF1L NDUFA5 NDUFAB1 NSA2 RACK1 RPL22L1 RPL23A RSL24D1 RSRC1 SUCLG1
Column: Table_1.xlsx-Table_S5-Supplementary_Table_S5_m6A_related_gene_clusters_in_7_cell_types_and_functional_annotation
Caption: Atlas (CGGA, http://www.cgga.org.cn/) websites. A summary description of included scRNA-seq datasets is provided in **Supplementary Table S2**  Click here for additional data file

Genes (47): AIMP1 CCT4 CDC40 CDC5L CRNKL1 CWC15 EIF2S2 EIF3A EIF3D EIF3E EIF3F EIF3H EIF3L LSM10 LSM5 LSM6 MAGOHB METAP2 NACA NCBP2 NKAP PAIP1 PRPF18 PRPF38A PSMA4 PSMA5 PSMB1 PSMB7 PSMB8 PSMD12 PSMD14 PSMD4 PSMD8 PUS7L RAD23A SF3B4 SLU7 SNRPA1 SNRPB2 SNRPN SPRED1 SSBP1 SYF2 TOMM22 TRUB2 TXNL1 VBP1
Column: Table_1.xlsx-Table_S5-Unnamed_2
Caption: Atlas (CGGA, http://www.cgga.org.cn/) websites. A summary description of included scRNA-seq datasets is provided in **Supplementary Table S2**  Click here for additional data file

Genes (47): ACADM ATP5F1C ATP5MC2 ATP5PB ATP5PD BRIX1 CEBPZ COX5A DDX18 DDX52 DGUOK EIF2A EIF3J EIF4E ESF1 ETFA HDDC3 HIBCH IMP4 LYAR MDH1 MTIF3 NDUFB3 NDUFB5 NDUFC1 NDUFS1 NDUFS4 NDUFV2 NOC3L NSUN3 PDHB POLR1D POLR2C PSMA2 PWP1 RBMX2 RPF1 RPL4 RRP15 SDAD1 SDHB SDHC SF3B5 UQCRC2 UQCRFS1 UTP23 VDAC2
Column: Table_1.xlsx-Table_S5-Unnamed_4
Caption: Atlas (CGGA, http://www.cgga.org.cn/) websites. A summary description of included scRNA-seq datasets is provided in **Supplementary Table S2**  Click here for additional data file

Genes (47): ABT1 BMS1 DCAF13 DDX24 DDX27 DDX49 DDX56 DHX15 DHX33 DKC1 DNTTIP2 DROSHA EIF4A3 EIF4B FKBP15 GNL2 GNL3 GNL3L GRWD1 JUN KRAS KRI1 KRR1 MTOR MYC NGDN NOC2L NOLC1 NOP14 NOP2 NOP58 NSUN2 NSUN4 RBM19 RBM28 RBM34 SPOUT1 STAT3 TBL3 TRMT11 TRMT2A TSR1 UTP14C WDR36 WDR43 WDR46 YTHDC2
Column: Table_1.xlsx-Table_S5-Unnamed_6
Caption: Atlas (CGGA, http://www.cgga.org.cn/) websites. A summary description of included scRNA-seq datasets is provided in **Supplementary Table S2**  Click here for additional data file

Genes (119): AAAS ABL1 AGK AKAP9 ANXA5 AP3B1 ARAF ARCN1 ARF1 ARF4 ATR BCAS2 CASC3 CD44 CDK2 CDKN1A COPZ1 CPSF1 CPSF2 CPSF3 CSK CTLA4 CTPS2 CWC22 CXCR4 DHX8 DOCK4 EIF3B EP300 ERCC1 FOXO1 FOXO3 FYTTD1 GBF1 GLE1 GOLPH3 GORASP1 GOSR2 GSK3B HIF1A HIKESHI HSPA1A HSPA1B HSPA9 IPO5 IQGAP1 ISG20 ISY1 JAK1 LMAN1 LMNA MAP2K1 MAP2K2 MAPK1 MAPK14 MAPK8 MARK3 MLH1 MRE11 MRPS7 MSH2 NCBP1 NFE2L2 NFKB1 NFKBIA NOTCH1 NUP155 NUP205 NUP50 NUP62 NUP98 NXF1 PAPSS1 PLRG1 RAB1A RAE1 RAF1 RANBP6 RBM22 RBM8A RHOA RNPS1 RPA2 RPS6KB1 SAR1A SARNP SEC13 SEC16A SEC22C SEC23B SEC24A SEC24B SEC24C SEC24D SEC31A SEH1L SETD2 SMAD3 SMAD4 SND1 SNRNP40 SNW1 SP1 SRSF11 SRSF5 STAT5B STX18 THOC5 TLN1 TMED2 TPR TRAPPC5 TRAPPC9 U2AF1L4 USO1 WDR33 XIAP YWHAZ ZC3HAV1
Column: Table_1.xlsx-Table_S5-Unnamed_8
Caption: Atlas (CGGA, http://www.cgga.org.cn/) websites. A summary description of included scRNA-seq datasets is provided in **Supplementary Table S2**  Click here for additional data file

Genes (223): ABCF3 AEBP2 AFF4 AHR AKT1 ALKBH5 APAF1 ARFGAP1 ARFGAP2 ARFGAP3 ARID1B ARID2 ARNT ATP5F1A ATP5F1B ATP5ME ATP5MG ATP6V1A ATP6V1B2 ATP6V1D BAP1 BAX BAZ1B BCL2 BCL6 BMAL1 BNIP3L BRCA2 BTRC BUD13 CALCOCO2 CARS1 CBL CBX7 CCNH CCT5 CD68 CD86 CDK19 CDK7 CHD8 COG1 COG5 COG7 COPG1 COX4I1 COX5A COX5B COX6B1 COX7A2 COX7C CREBBP CRKL CSF1R CSTF1 CTR9 CUL3 CUL4A CWC25 DCLRE1C DDIT3 DDX20 DDX39A DIS3 DIS3L DNMT3A DUSP1 EEF1A1 EGR2 EIF1 EIF2S3 EIF4G3 EIF5 EIF5A ELOA EP400 ERCC2 ETF1 EZH1 FRS2 GAB1 GAB2 GART GEMIN7 GOLGA5 GOLGB1 GPATCH8 GSPT1 H6PD HDAC3 HDAC6 HNRNPA3 HNRNPC HNRNPM HNRNPU HUS1 ILF2 ILF3 IMPDH1 ISG20L2 KAT2B KAT6A KDELR2 KDM2A KDM2B KDM5A KDM6A LDHB LIG4 LYN MAF1 MAML1 MBD3 MED11 MED14 MED16 MED23 MED8 MIA2 MIA3 MLH3 MUTYH MYD88 MYSM1 NACA NBN NCOA3 NCOA6 NDUFA5 NDUFB11 NDUFB2 NDUFC2 NOTCH2 PAK1 PBRM1 PCGF1 PCGF2 PCGF5 PDCD4 PDPK1 PHC2 PHC3 PHF21A PIK3R1 PIK3R2 PMPCA PMPCB PMS2 POLB POLE POLR2A POLR2K POLR3F PRKDC PRPF3 PRPF40A PSMA1 PSMA4 PSMA6 PTK2 PTPN1 PTPRC RAD1 RASA1 RBBP8 RBM15 RBMX RER1 REV1 REV3L RFC1 RFC3 RNF113A RNMT ROCK1 RPL23 RPL37A RPS10 RPS11 RPS16 RPS26 RPS29 RRAGA RRAGB SAFB SETDB1 SHC1 SIN3A SIRT2 SIRT6 SKIC8 SLC25A33 SLC38A9 SMARCA1 SMARCE1 SOS1 SP100 SPTAN1 SREBF1 SREBF2 SRPK2 SRSF7 SUMO2 SURF4 SZT2 TAF8 TBL1XR1 TCERG1 TFG TFIP11 TNFRSF10B TRRAP UBAP2L USP7 UVRAG WIPI2 XPC XRCC6 YJU2 YTHDC1 YTHDF2 YTHDF3 ZEB2
Column: Table_1.xlsx-Table_S5-Unnamed_10
Caption: Atlas (CGGA, http://www.cgga.org.cn/) websites. A summary description of included scRNA-seq datasets is provided in **Supplementary Table S2**  Click here for additional data file

Genes (77): AATF ADRM1 BMS1 CEBPZ CPSF6 DDX17 DDX21 DDX24 DDX27 DDX5 DDX50 DDX52 DHX9 DKC1 DNTTIP2 EWSR1 FBL FKBP15 FTSJ3 GNL2 GNL3L GTPBP4 HEATR1 HNRNPF HNRNPM HNRNPR ILF2 ILF3 IMP3 LYAR MAPK6 MTREX NFKB1 NMD3 NOC3L NOL12 NOP56 NOP58 NSUN2 PAK2 PCBP1 PINX1 POLR1F PRPF31 PSMA3 PSMB1 PSMB3 PSMB4 PSMB8 PSMC6 PSMD10 PSMD11 PSMD12 PSMD13 PSMD14 PSMD2 PSMD3 PSMD5 PSMD6 PSMD9 PSME3 PSMF1 RELA RRP7A RRP8 RRS1 SPOUT1 SPRED2 SRSF1 SRSF3 SYNCRIP TAF15 TEX10 UBB UTP14C UTP3 WDR75
Column: Table_1.xlsx-Table_S5-Unnamed_12
Caption: Atlas (CGGA, http://www.cgga.org.cn/) websites. A summary description of included scRNA-seq datasets is provided in **Supplementary Table S2**  Click here for additional data file

Genes (172): AFF4 AGTRAP AKAP9 AP1B1 AP1G1 AP1M1 AP1S2 ATR BLM BRAF BRCA2 BUD31 CAMK2D CARS2 CCNT1 CCNT2 CDC34 CDK9 CELF1 CHD4 CLTA CLTC COPS2 CPD CPSF1 CPSF3 CPSF7 CTNNBL1 CTR9 CWC25 DDX46 DHX15 DHX38 DOCK4 EAF1 EFTUD2 EIF3M EIF6 ELAC2 EP400 FANCI FOS FYTTD1 GAK GAMT GFM1 GTF2F2 HNRNPA3 HUS1 IQGAP1 ISG20L2 IWS1 KRAS LIG4 LUC7L3 MAP2K2 MAPK1 MARK3 MBNL1 MDC1 MLLT1 MPRIP MRE11 MRPS6 MSH6 NECAP1 NOL11 NONO NOTCH1 NUP133 NUP160 NUP205 NUP214 NUP62 NUP93 NUP98 PABPC1 PAPOLA PCF11 PICALM PLRG1 POLR1C POLR2E POLR2H PPP1CA PPP1CB PPP1R10 PPP1R12A PPP1R15A PPP1R15B PPP1R9B PPP2R1A PPP2R2A PPP2R2D PPP2R5B PPP2R5C PPP2R5E PPP3CA PPP4C PPP4R1 PRKDC PRPF19 PRPF40A PUF60 QKI RAE1 RAP1B RB1 RBM17 RBM25 RBM39 RECQL REV3L RPA2 RPAP2 RPRD1B SART1 SF1 SF3A3 SF3B5 SKIC8 SMARCA2 SMARCC1 SMARCD1 SNAPC1 SNAPC2 SND1 SNRNP200 SNRPA SNW1 SNX5 SORT1 SRRM2 SRRT SRSF10 SRSF4 SRSF6 SUPT5H TAF6 TGOLN2 THOC1 THOC2 THOC5 THOC6 TOP1 TOP3A TPR TRAK1 U2AF2 UBA1 UBA3 UBA5 UBA6 UBA7 UBE2D3 UBE2D4 UBE2H UBE2J1 UBE2O UBE2W UBE2Z UPF3B VCL VCP XRCC1 XRCC5 XRCC6 YTHDC2 ZC3H11A ZC3HAV1 ZMAT2 ZNF143
Column: Table_1.xlsx-Table_S5-Unnamed_14
Caption: Atlas (CGGA, http://www.cgga.org.cn/) websites. A summary description of included scRNA-seq datasets is provided in **Supplementary Table S2**  Click here for additional data file

Genes (243): ABI1 AEN AKT1S1 ANXA1 AP2A2 APC ARF4 ARFGAP2 ARFGAP3 ARID2 ARPC1A ARPC1B ARPC4 ARPC5 ASCC3 ATAD5 BAIAP2 BAZ1B BCL2 BCL2L1 BCL6 BPTF CCNB2 CCNG1 CCNI CCNY CCT2 CCT4 CCT5 CCT8 CD44 CDK12 CFLAR CHD1 CHD8 CKS1B CNOT10 CNOT6 CNOT7 CNOT8 CNPPD1 COMMD1 COMMD4 COMMD9 COPB2 COPG1 COPS8 CSNK1A1 CUL4A CUL5 DAP3 DCAF11 DCAF5 DCAF6 DCAF7 DCAF8 DCP1A DDB2 DOT1L DUSP1 DVL3 E2F3 EEF1A1 EIF2AK4 EIF3F EIF4E EIF4EBP1 EIF4EBP2 ENO1 EPC1 EPC2 ETF1 EZH1 FAM32A FBXW7 FOXO3 GAB2 GART GCC2 GNB1 GOLGA4 GPATCH8 GPS1 GSK3B GTF3A HDAC10 HNRNPUL1 HSPA2 HSPH1 IARS1 IK IMPDH1 ING3 IPO7 ISY1 KANSL1 KANSL2 KAT6A KAT7 KDM4A KDM5A KEAP1 KLF4 KLHL12 LBR LGALS3 LMAN1 LRRC47 LRRK2 LUC7L LUC7L2 MAML1 MAP2K3 MAPK14 MAPK9 MAPKAP1 MBIP MED13L MED16 MED24 MED28 MED29 MED4 MED7 MED9 MIA2 MIA3 MLST8 MMP2 MORF4L2 MRPL12 MRPL20 MRPL24 MRPS11 MRPS14 MRPS23 MSL3 MYO1C NAPG NCKAP1L NCOA3 NCOR2 NEK7 NEK9 NOP16 NOTCH2 NUCLEOLIN OTUB1 PATL1 PBRM1 PDCD6 PECAM1 PEF1 PIK3R1 PLEC PML PNISR PNKP PNN POLA1 POLE3 POLR3K PPIE PPIG PPP2CA PPP2R3C PPP6C PPWD1 PTPA PUM1 PUM2 RAB1A RARS2 RBM22 RBM3 RICTOR RNMT RPN2 SAR1B SCFD1 SEC22C SEC23A SEC23B SEC24A SEC24D SEC31A SEC61A1 SETD7 SLU7 SMAD4 SMARCE1 SMC1A SMC5 SMNDC1 SP1 SP100 SREK1 SRP54 SRRM1 STAT3 STIP1 STRN SUMO3 SUPT16H SUPT6H SYNRG TAF1D TAF7 TARS1 TBL1XR1 TCP1 TGFB1 THRAP3 TIA1 TIMP1 TINF2 TMED3 TMED7 TMF1 TNPO1 TNS1 TRAPPC2 TRAPPC2L TRIP12 TRPC4AP TSC1 TUBB4B UBE3C UBQLN2 UBXN7 USP39 VPS53 VPS54 WARS1 WARS2 WBP4 WDR55 WIPF2 XPOT YTHDF2 YWHAQ ZEB2 ZFP36
Column: Table_1.xlsx-Table_S5-Unnamed_16
Caption: Atlas (CGGA, http://www.cgga.org.cn/) websites. A summary description of included scRNA-seq datasets is provided in **Supplementary Table S2**  Click here for additional data file

Genes (71): ABT1 C18orf32 CARS1 DDX24 DDX55 DKC1 EEF1A1 EEF2 EIF3E EIF3H EIF5AL1 ESF1 ETF1 FKBP15 GNL3L GSPT1 IMP3 MPHOSPH10 MRPL1 MRPL13 MRPL2 MRPL4 MRPS5 NAT10 NOB1 NOC4L NOL10 NOP53 NSA2 PA2G4 PABPC1 PLEC RBM19 RBM28 RPL10 RPL10A RPL13A RPL14 RPL17 RPL18 RPL24 RPL30 RPL35 RPL36A RPL5 RPL7 RPL7A RPL7L1 RPL9 RPLP1 RPS10 RPS15 RPS15A RPS23 RPS24 RPS26 RPS27A RPS3A RPS5 RPS6 RPS9 RRP1B RRP9 SDAD1 SURF6 UBA52 UTP14A UTP3 UTP6 WDR12 WDR43
Column: Table_1.xlsx-Table_S5-Unnamed_18
Caption: Atlas (CGGA, http://www.cgga.org.cn/) websites. A summary description of included scRNA-seq datasets is provided in **Supplementary Table S2**  Click here for additional data file

Genes (139): AAAS ACO2 ACOX1 ACOX3 AGPS ANK3 ARFRP1 ATAD5 ATN1 ATP5MJ ATP6V0D1 ATP6V0E2 ATP6V1D ATP6V1H ATR BCLAF1 BET1 BRCA1 CCNH CHD1 COPG2 COPS7B CWF19L2 DCAF11 DCAF6 DDX1 DHX8 DOT1L EED EGR1 ELAC1 EPC1 ERCC4 GCC2 GEMIN5 GTF2H2 HDAC2 HMGN1 IPO5 KDM1A KDM5B KDM6B LAMTOR1 LIG1 MAGOH MBD3 MBNL1 MCRS1 MED10 MED12L MED13 MED17 MED23 MED24 MED4 MED6 MED8 MED9 METAP1 METAP2 MORF4L1 MSL3 MTA1 MTOR NAPG NOA1 NPRL2 NPRL3 NUFIP2 NUP153 NUP160 NUP205 NUP214 NUP85 NXT1 PABPN1 PEX13 PEX14 PEX16 PEX19 PEX2 PEX6 PHAX PHC3 PHYH PML POLD2 POLI POT1 PRP4K RAD18 RAD51D RAD9A RBM42 REST RFC1 RNPC3 RPA1 RRAGC SARNP SESN1 SETD2 SETD7 SF3B1 SIN3A SLBP SLIRP SMARCA1 SMARCA5 SMC5 SNRPD3 SNRPF SP100 SRPRB SRSF10 SRSF2 SRSF5 STX12 STX17 STX8 STXBP3 TADA3 TERF1 TERF2 THOC1 TIPIN TMED3 TMED7 TMEM115 UBE2B UBL5 USE1 USP14 VAMP2 WDR48 WDR59 WDTC1 XPA YEATS2
Column: Table_1.xlsx-Table_S5-Unnamed_20
Caption: Atlas (CGGA, http://www.cgga.org.cn/) websites. A summary description of included scRNA-seq datasets is provided in **Supplementary Table S2**  Click here for additional data file

Genes (69): ADRM1 DAP3 DCAF13 DDX17 DDX18 DDX49 DDX5 DDX52 DDX59 DNTTIP2 EMG1 FBL GRWD1 KRR1 LSG1 MAPK6 MRPL11 MRPL14 MRPL18 MRPL2 MRPL20 MRPL21 MRPL24 MRPL27 MRPL34 MRPL37 MRPL39 MRPL42 MRPL43 MRPL45 MRPL58 MRPL9 MRPS15 MRPS16 MRPS28 MRPS5 MRPS7 MTREX NDUFAB1 NFKB1 NFKBIA NMD3 NOP2 NSUN2 OXA1L PAK1IP1 PAK2 PDCD11 PSMA1 PSMA3 PSMC1 PSMC5 PSMD10 PSMD12 PSMD3 PSMD4 PSMD6 PSMD9 PSME3 PSMF1 PWP1 RELA RPF2 RPL3 RPS11 RRP1B RRS1 UBC UBQLN1
Column: Table_1.xlsx-Table_S5-Unnamed_22
Caption: Atlas (CGGA, http://www.cgga.org.cn/) websites. A summary description of included scRNA-seq datasets is provided in **Supplementary Table S2**  Click here for additional data file

Genes (85): ALDOA ALYREF ARCN1 ARF1 ARF4 ATP5F1B ATP5PB ATP5PD ATP6AP1 ATP6V0D1 ATP6V1A ATP6V1C1 ATP6V1E1 ATP6V1G1 BCCIP CASP3 CD59 COG1 COG3 COG5 COP1 COPA COPG2 CPSF6 CS CYC1 DDX39A DHX9 EIF1 EIF5 EIF6 ETFA FMR1 FTSJ1 FYN GTPBP10 HNRNPC HTT ILF2 JAK1 KDELR2 KHDRBS1 MAP2K1 MAPK1 MAPK14 MAPK8 MBNL1 NDUFA10 NDUFB11 NDUFB4 NONO ODC1 PABPN1 PCBP2 PDHA1 POLR1H POLR2A POMP PRMT3 PSMD1 RALY RBBP7 RBM17 RBMX RPP38 SCFD1 SDHA SF3A1 SF3B1 SLC25A3 SLC25A5 SNRPB SRSF2 SRSF3 SRSF9 TARDBP TMED7 TOMM22 TRA2B TUFM UQCRC1 VCP VDAC1 VDAC3 VMA12
Column: Table_1.xlsx-Table_S5-Unnamed_24
Caption: Atlas (CGGA, http://www.cgga.org.cn/) websites. A summary description of included scRNA-seq datasets is provided in **Supplementary Table S2**  Click here for additional data file

Paper: PMC9086907 (part 2 of 3)
